Gene lists read by software from the paper's tables and supplementary files (Rummagene). Names were converted to human gene symbols, whatever the organism studied; row order is not kept.

Genes (25): CAMK1D CARM1 CECR2 CEP112 CNKSR1 COLGALT1 CTNNBIP1 ELMO1 EPS15L1 ERBB2 FLT1 FOXH1 FST HDAC9 KAZN MED15 MGAT4C MINDY4 NIPAL3 PIK3CG PLA2G4F PRKCE PTPN2 SCML4 SRGAP1
Column: 41467_2017_1188_MOESM11_ESM.xlsx-differential_DHSs-closest_gene
Caption: \usepackage{upgreek} \setlength{\oddsidemargin}{-69pt} \begin{document}$$\left| \delta \right|$$\end{document}δ ≤ 1, ChIP-qPCR detected differential H3K4me1 levels in 7/12, **8**  Supplementary Data 8

Genes (5): AGPAT4 ALK ARSB CSNK1G3 LRP5
Column: 41467_2017_1188_MOESM11_ESM.xlsx-control-closest_gene

Genes (30): AGPAT4 ALK ARSB CAMK1D CARM1 CECR2 CEP112 CNKSR1 COLGALT1 CSNK1G3 CTNNBIP1 ELMO1 EPS15L1 ERBB2 FLT1 FOXH1 FST HDAC9 KAZN LRP5 MED15 MGAT4C MINDY4 NIPAL3 PIK3CG PLA2G4F PRKCE PTPN2 SCML4 SRGAP1
Column: 41467_2017_1188_MOESM11_ESM.xlsx-primer_sequence-Gene

Genes (114): ADORA1 ARPP21 ART3 ASB5 ATP1B4 ATP2B1 BCAS1 BEST3 C1orf105 CACNA1S CACNG1 CAPN6 CARNS1 CASQ2 CDH15 CHRNA1 CHRND CHRNG CKM COL25A1 DEFA1B DEFB103A DEFB103B DES DLG2 DMBT1 DPYSL5 ELN EPCIP FOLR1 FRMD3 FRMPD1 GNG3 GSG1 HEYL IL5RA IP6K3 KCND3 KCNJ6 KLHL30 KLHL40 LANCL2 LMOD3 LRRC39 MAS1 MASP2 MSTN MUSK MYBPC1 MYBPH MYF5 MYF6 MYH1 MYH13 MYH3 MYH4 MYH8 MYL1 MYL11 MYL4 MYO18B MYOD1 MYOG MYOM3 MYOT MYOZ2 NBPF10 NEB NPTX2 NRXN2 OR10A6 OR7A17 OR7A5 OXTR P2RX6 PITX2 PLEKHA6 PPME1 PRKAG3 PVALB RAPSN RBFOX1 REEP1 ROS1 RYR1 SCN10A SCN4A SCN5A SCRT1 SGCA SGCG SHD SLC24A2 SLC8A3 SLN SRL SRPK3 ST8SIA5 STAC3 TAS1R1 TNNC1 TNNI1 TNNT2 TNNT3 TPPP3 TRIM55 TRIM72 TRIM9 TTN VGLL2 XIRP2 ZNF106 ZNF556 ZNF705A
Column: 41467_2017_1188_MOESM5_ESM.xlsx-Predictor_genes-ACTN2
Caption: We further analyzed predictors selected by the pathway-level models (i.e., \documentclass[1**2**)  Supplementary Data 2

Paper: PMC5715040
